Source: Rummagene, which extracts columns of genes from supplementary tables. Genes are given as human symbols even where the study used another organism, and not in the table's order.

Genes (5): ACOX1, PDK4, STAT1, LPL, FAS
Column: v1.xml-Table_1-STAT

Paper: PMC4029773
